Paper: PMC11702716
Gene lists read by software from the paper's tables and supplementary files (Rummagene). Names were converted to human gene symbols, whatever the organism studied; row order is not kept.

Column: nihpp-2024.12.16.24319097v1.nxml-Table_1-Gene
Genes (21): PLA2G6, DNAJC13, UCHL1, LRP10, VPS35, EIF4G1, TMEM230, HTRA2, PARK7, VPS13C, SYNJ1, POLG, SNCA, FBXO7, PRKN, PINK1, GBA1, ATP13A2, LRRK2, GIGYF2, DNAJC6

Column: media-3.pdf-0-Unnamed_5; media-6.pdf-0-All_pathogenic_variants_per_ancestry_with_freq_overall_and_case_control
Genes (9): PRKN, LRRK2, PINK1, SYNJ1, TMEM230, POLG, PLA2G6, ATP13A2, GBA1

Column: media-5.pdf-2-gnomAD_v4_1_0_pathogenic_variant_information_for_Parkinson_s_Disease_genes
Genes (5): PARK7, LRRK2, PINK1, PRKN, PLA2G6
